Paper: PMC8987050
Source: Rummagene, which extracts columns of genes from supplementary tables. Genes are given as human symbols even where the study used another organism, and not in the table's order.

Column: 41437_2022_518_MOESM1_ESM.docx-6-Gene
Caption: Top panel: Sampling locations in central Italy (see Table **S1**)  Supplementary Tables and Figures
Genes (36): MRPL15 KAT6A KCNK12 CDK4 TBC1D30 HSPA8 KDM5C FEM1A RAB7A TSPAN31 GABRG1 AGAP2 EFEMP1 SORT1 TMEM187 ANKRD44 KLF9 DUOXA2 ZNF827 DUOX2 TICAM1 GALR3 SF3B1 RGS20 OLIG1 PKD2L2 PNPT1 CPNE8 FAM13B TCEA1 MMAA PRSS55 CLMP CTDSP2 SEMA3F HCFC1
